Paper: PMC11633494
Source: Rummagene, which extracts columns of genes from supplementary tables. Genes are given as human symbols even where the study used another organism, and not in the table's order.

Column: ADVS-11-2405130-s001.docx-2-Gene
Genes (8): IL17A CXCL5 IL22 EGFR STAT3 CXCL12 ETS1 YY1
